Paper: PMC10518338
Source: Rummagene, which extracts columns of genes from supplementary tables. Genes are given as human symbols even where the study used another organism, and not in the table's order.

Column: mmc1.docx-0-Antigen
Caption: Multimedia component 1
Genes (15): B3GAT1, CCR5, CCR6, CCR7, CD14, CD19, CD27, CD38, CD4, CD8A, CXCR3, CXCR5, KLRC1, KLRC2, NCAM1
